Source: Rummagene, which extracts columns of genes from supplementary tables. Genes are given as human symbols even where the study used another organism, and not in the table's order.

Genes (45): AGO4 ANAPC15 ANKRD31 APC BUB1 CDC20 CDT1 CENPC CENPE CENPF CENPK CENPQ CHTF8 CORT DLGAP5 DPF3 DSCC1 EME1 ESCO2 FBXO5 FEN1 INO80 KIF14 KIF18B KIF4B KIFC1 KNTC1 MAEL MND1 NDC80 NUSAP1 PLK1 RACGAP1 RIOK2 SMC1B SPAG5 SPC24 SPC25 SPDYA SPICE1 SYCE1L SYCP2 TOP2A TRIP13 ZWINT
Column: 41467_2024_53798_MOESM2_ESM.xlsx-sheet_1-Supplementary_Data_1

Genes (7): ATXN7 EPC2 INO80 RBBP8 REV3L RNF169 ZMYND8
Column: 41467_2024_53798_MOESM3_ESM.xlsx-sheet-Supplementary_Data_2

Paper: PMC11543665
